Paper: PMC9243400
Source: Rummagene, which extracts columns of genes from supplementary tables. Genes are given as human symbols even where the study used another organism, and not in the table's order.

Column: mmc1.docx-0-Unnamed_0
Caption: Multimedia component 1
Genes (9): TNF GAPDH CD163 CD80 TGFB1 IL10 IL6 CD40 MRC1
